Paper: PMC2614481
Gene lists read by software from the paper's tables and supplementary files (Rummagene). Names were converted to human gene symbols, whatever the organism studied; row order is not kept.

Column: gb-2008-9-11-r167.nxml--S_cerevisiae
Caption: Chromatin Central comprised four distinct protein assemblies, including: the histone deacetylase Rpd3p (Sc_Rpd3S, Sc_Rpd3L [24,2**5**)  Other members of the Chromatin Central proteomic environmentGene nameCCT1CCT2CCT3CCT4CCT5CCT6CCT7CCT8NOP5NAP11NAP12KAP114CBF5
Genes (10): CCT2 CCT3 CCT4 CCT5 CCT6A CCT7 CCT8 HMBOX1 NOP58 TCP1

Column: gb-2008-9-11-r167.nxml--Unnamed_4
Genes (10): CCT2 CCT3 CCT4 CCT5 CCT6A CCT7 CCT8 DKC1 NOP58 TCP1
